Paper: PMC6934803
Gene lists read by software from the paper's tables and supplementary files (Rummagene). Names were converted to human gene symbols, whatever the organism studied; row order is not kept.

Column: 41598_2019_Article_53500.nxml--Gene
Caption: Of the splice-region variants initially identified by WES, 1**3**  Splice Site Variants Called by Whole Exome SequencingBACH2CYP2D6DUS1LEPB41L1FBXO11KDM6BMRTO4OR2H1PIBF1PRRC2BRELNTBK1TMPRSS11E
Genes (13): BACH2, CYP2D6, DUS1L, EPB41L1, FBXO11, KDM6B, MRTO4, OR2H1, PIBF1, PRRC2B, RELN, TBK1, TMPRSS11E
